Gene lists read by software from the paper's tables and supplementary files (Rummagene). Names were converted to human gene symbols, whatever the organism studied; row order is not kept.

Genes (97): ABL1, ACAP1, AGPAT4, APBA2, APOBEC3H, ARHGAP31, ATP2A3, BCAT1, CAPG, CASP10, CASS4, CD40LG, CD44, CD6, CEBPE, CERK, CROCC, CTSA, CYB561, CYP2D6, DCUN1D1, DNMT3B, DOCK9, DTNBP1, EFR3B, ENO1, FKBP4, FKBP5, FOXN3, FXYD5, GRAMD1B, GRAP2, GSTP1, HMG20B, HSDL1, HSP90AA1, IBSP, IL5RA, KCNH2, KCNN2, KCNQ1, KDM2B, KLF5, LAPTM4B, LTF, MAGI3, MAPK6, MAPRE3, MCOLN3, MFNG, MMP11, MMP15, MTMR1, N4BP2, NAALAD2, NIN, NUCB2, OCA2, OSBPL7, PGS1, PLEKHO1, PLTP, POLR2E, PRTFDC1, PSD, RASSF2, RBFOX1, RGPD5, RHOBTB1, RUFY3, SBNO2, SCD, SDHA, SEC14L5, SEMA4G, SLA2, SLC35H1, SLC46A1, SLC4A8, SLC7A6, SNPH, SNX29, SQLE, SREBF1, ST6GAL1, SYDE2, TBC1D22A, TBX21, TCF20, TCF7, TPD52, TSC22D1, TTC28, VSIG2, WDR70, YBX3, ZDHHC2
Column: 41467_2025_64836_MOESM1_ESM.pdf-47-ENPP4

Genes (96): ACVR1C, ACVR2A, ADAM23, ATPAF1, B3GAT2, BCL9, C10orf95, C3orf52, CACNG1, CAMKK2, CAMSAP2, CCND2, CCND3, CCR2, CCR6, CFAP69, CFAP92, CLEC2B, CLIC5, CLU, COL1A1, CORO2A, CPT1A, CRBN, CRYAB, CUEDC2, DENND3, DNAI7, DUSP4, ELK3, ELOVL3, ELOVL4, ETV3, FAM120B, FAM149A, FASLG, FBXL15, FKBP14, FZR1, GTF3C3, HES1, HLF, HMGN3, HOXA13, HSPE1, IFNG, IRF2BPL, ITGA4, KAT2A, KCNN4, KDM5B, KLHL5, LHB, LRP11, MAP2K6, MAP3K8, MDGA1, MEF2D, MPP2, MREG, NID1, NR4A1, PACRG, PCDHB10, PIK3CG, PKD2, PLEKHA8, PPP1R3C, PRG4, PROC, PTGR1, RALGPS2, RAPGEF1, RASAL3, RASSF8, RGSL1, RHOU, SGK1, SHB, SLC12A4, SLC1A5, SMAD5, SMAD9, SOCS2, SORBS3, SPP1, ST3GAL5, STK16, SYNGR2, TFDP2, TJP2, TMEM156, TMEM9, TNFSF8, TRDMT1, VIPR1
Column: 41467_2025_64836_MOESM1_ESM.pdf-47-KLHDC4

Genes (97): ACVR1B, ADAM19, ADCK2, AMPD3, ANKEF1, ANKRD60, ANXA1, AOAH, APOL3, ARMC9, ARPC1B, ASL, BCAS4, BEX2, BHMT2, BIN1, CALY, CCDC102A, CCDC62, CDKN1A, CKAP4, CLPP, CLPS, CPNE5, CRB3, DOCK10, DOHH, DYRK2, EMC3, EMP1, ENPP2, FADS2, FAM110A, FFAR2, FGD3, FHOD1, FKBP11, FOXJ1, FOXP2, FXR2, GADD45G, GGH, GLUL, GPS2, GRHL1, GTF2F1, HEY2, IAH1, IDUA, IL38, KCTD3, KDM6B, LCA5, LPIN1, LSP1, MAD2L1BP, MAP3K10, MTUS1, NEURL2, OASL, OPRL1, PHF11, PLEKHG3, PMEPA1, PPP2R1B, PRKCG, PRR5L, PTGER2, RAB11FIP5, RASL11B, RCBTB1, RDH5, RERG, RFPL2, SACK1F, SCEL, SDCBP2, SH3TC1, SHBG, SKIL, SLC25A23, SLC9A5, SNAI1, SOX4, SPECC1, SYTL2, TCP11, TGFBRAP1, TOX2, TRIM47, TSPAN2, TTC9, TWSG1, ULBP2, ULBP3, ZNF132, ZNF391
Column: 41467_2025_64836_MOESM1_ESM.pdf-47-FAM210B

Genes (48): ACSL4, ADAM28, ARHGAP10, ASPM, BCAT1, BMAL2, COL9A2, CST7, CTSA, CYP24A1, DEPDC1B, DLG3, EVC, FAS, FGFR1, FOXP3, GAB2, GAS7, GDE1, GPR137B, HMGB3, ICA1, IKZF2, IL4R, KIF1B, LAG3, MCF2L2, MGST2, PDE4A, PLEKHA5, PRDM1, PRR11, PTGER3, PTHLH, RAB27A, RUNX3, SEMA3G, SNX10, ST7, TBXAS1, TESC, TLL1, TMEM38A, TPX2, TRIO, TYMP, WNK1, WWTR1
Column: 41467_2025_64836_MOESM1_ESM.pdf-48-CD99

Genes (48): ADAP1, BLVRA, CBLB, CCNE1, CHN2, CLSPN, CORO1C, COTL1, CPPED1, CPVL, CTSZ, DAAM1, DOK5, EZH2, EZR, GALNT3, GAPDH, GATA3, IL2RB, IL7, JAG1, KATNAL1, KCNN4, LGALS1, LRRFIP2, MAN1A1, NEIL3, NIPAL2, PDE8B, PPFIBP1, PPP1R16B, PTGDS, RBBP8, RGS9, RHBDL1, SACK1D, SLC16A6, SLC1A1, SLC1A5, SLC35F2, SLC75A1, SLC7A5, SMC4, TPO, USP46, UST, ZC2HC1A, ZNF821
Column: 41467_2025_64836_MOESM1_ESM.pdf-48-IRAK3

Genes (47): ABHD17C, ACOT9, ARMC2, ATXN1, B4GALT2, BATF3, BFSP1, BIVM, BLZF1, CD58, CD63, CDHR3, CHST3, CIT, CTNNAL1, DUSP4, EEPD1, ELL2, EPHA4, GPR55, HELLS, HIP1, IL2RA, IRF5, ITM2C, KCNK1, KHDC1, KIAA1217, LDLR, METTL8, NCAPH, OGFRL1, PDE1B, PHTF1, POF1B, RGS13, RGS2, RRBP1, RUNX2, SAT1, SDC4, SPINK2, STX11, SYT11, TRPM6, WNT10A, YWHAH
Column: 41467_2025_64836_MOESM1_ESM.pdf-48-SLC1A4

Genes (48): ADPRH, ARSG, ATP1B1, BARD1, BRCA2, CDCA7, CDKN2A, CENPE, CEP55, CHST7, CRABP2, DUSP10, EVA1B, FURIN, HMCN1, HNRNPLL, ITGB1, KIF11, LMO4, LRIG3, LRRC32, MKI67, MYO1F, MYOF, NAB1, NCAPG2, NME7, NUSAP1, PAPSS1, PCSK6, PHLDA1, PIF1, PLK4, PMAIP1, RDX, SCCPDH, SLC2A8, ST8SIA6, STAM, TIAM2, TMEM44, TXN, UCK2, ZC3H12C, ZC3HAV1L, ZNF365, ZNF462, ZSCAN9
Column: 41467_2025_64836_MOESM1_ESM.pdf-48-BRIP1

Genes (48): ADAM9, ADCY1, AIM2, ANKRD33B, ANKRD9, ANXA5, B4GALT5, BUB1B, CCDC50, CCNB2, CCNF, CENPU, CTHRC1, CTLA4, FCRL3, FZD6, HPGDS, IL12A, ISL2, JAKMIP1, KCNK5, LGALS9, MELK, MYO1E, NEK10, PAQR4, PRDM8, PTMS, PTPRN2, PTTG1, RAB8B, RABGAP1L, RASGRP3, RPL39L, SAP30, SETBP1, SGPP2, SH3RF2, SLC25A46, SMC6, SMCO4, SNED1, TBX20, TK1, TPM4, TUBA1C, WDR41, WEE1
Column: 41467_2025_64836_MOESM1_ESM.pdf-48-MAGI1

Genes (46): AFMID, ALCAM, ANXA2, BUB1, CADM1, CAMTA1, CCR4, CCR8, CRACR2B, CREB3L2, DMRT2, DPY19L1, EPS8L2, EVC2, EXO1, FOXB1, FUT7, GLB1, GOLIM4, KCNG3, LHFPL3, LRFN4, MALT1, MAPK11, MSC, NETO2, NINJ2, PRELID2, PTPRM, RNF135, RTKN2, RXRA, SHCBP1, SPATA3, TBK1, TIGIT, TLR5, TLR6, TMEM119, TMT1A, TNFRSF4, TPRG1, TRIB1, WBP2NL, ZNF703, ZNF80
Column: 41467_2025_64836_MOESM1_ESM.pdf-48-PARM1

Genes (27): ALPK2, ANKRD13B, ANKRD28, ARHGEF12, BLM, CACNA1H, CEBPA, FAM111B, FANK1, GK, GPR52, ITPRIPL1, MICAL3, NICOL1, NTNG2, PELI1, PRC1, RFX8, RPA4, S100A10, S100A4, SGMS1, SOWAHC, SPRED2, SRGAP2, TMEM244, TRIM59
Column: 41467_2025_64836_MOESM1_ESM.pdf-48-PARVB

Genes (15): CEBPA, CEBPB, CREB3, FOSL2, GFI1, GMEB1, MAP3K8, MYB, NFATC2, NFATC3, RARA, RUNX3, TBX21, TP53, XBP1
Column: 41467_2025_64836_MOESM5_ESM.xlsx-S_Fig_4c-Unnamed_1

Paper: PMC12603273
